Paper: PMC7843574
Source: Rummagene, which extracts columns of genes from supplementary tables. Genes are given as human symbols even where the study used another organism, and not in the table's order.

Column: 417_2020_Article_4900.nxml--Gene_symbol
Caption: For quantitative PCR (qPCR), Tata-binding protein (TBP), NF-κB (RELA/NF-κB p65), HIF-**1**  Primer pairs for qPCRRELANOS2HIF1AEPAS1EGLN1P4HTMTBP
Genes (7): EGLN1, EPAS1, HIF1A, NOS2, P4HTM, RELA, TBP
